Paper: PMC7007185
Gene lists read by software from the paper's tables and supplementary files (Rummagene). Names were converted to human gene symbols, whatever the organism studied; row order is not kept.

Column: ci8b00779.nxml--Unnamed_0
Caption: and β = 0 scoring functions using ROC AUC and enrichment factors at 1%. **Table 5**  Performance of Ligity in HTS Mode against the Ligity-Compatible DUD-E TargetsatargetABL1ACEACESADAADA17ADRB1ADRB2AKT1AKT2ALDRAMPCANDRAOFBBACE1BRAFCASP3CDK2COMTCP2C9CP3A4CSF1RCXCR4DEFDHI1DPP4DRD3DYREGFRESR1ESR2FA10FA7FABP4FAK1FGFR1FKB1AFNTAFPPSGCRGLCMGRIA2GRIK1HDAC2HDAC8HIVINTHIVPRHIVRTHMDHHS90AHXK4IGF1RINHAITALJAK2KIF11KITKITHKPCBLCKLKHA4MAPK2MCRMETMK01MK10MK14MMP13MP2K1NOS1NRAMPA2GAPARP1PGH1PGH2PLK1PNPHPPARAPPARDPPARGPRGRPTN1PUR2PYGMPYRDRENIROCK1RXRASAHHSRCTGFR1THBTHRBTRY1TRYB1TYSYUROKVGFR2WEE1XIAP
Genes (56): ADRB1, AKT2, BRAF, HDAC2, FABP4, ABL1, CDK2, PARP1, EGFR, UTP25, WEE1, DPP4, NR3C1, IGF1R, AKT1, FGFR1, NR3C2, PPARD, MET, KIF11, XIAP, COMT, CSF1R, DHFR, PPARA, MAPK1, ADA, JAK2, NOS1, KIT, BACE1, PPARG, PTK2, ESR1, FDPS, ESR2, PYGM, AHCY, LCK, RXRA, HDAC8, ACE, MMP13, DRD3, GRIA2, CXCR4, FNTA, THRB, ROCK1, SRC, ADRB2, ABCD2, GRIK1, CASP3, INHA, PLK1
